Paper: PMC11161093
Source: Rummagene, which extracts columns of genes from supplementary tables. Genes are given as human symbols even where the study used another organism, and not in the table's order.

Column: pbio.3002642.s018.xlsx-MR1_Disease_Overlap_Gene_Lists-AAD
Genes (149): ABCB6, ABCG2, ABHD12, ABI3, ACOT11, ANP32A, AP2M1, ARFGAP1, ASAH2, ATAD3A, BMP5, BRD7, BRF2, CADM3, CALY, CCDC90B, CDV3, CHERP, CLIP2, COMMD10, DCTN6, DDX41, DMTN, DMWD, DNAL1, DNM1, DOK5, DPP9, DYNLRB2, EDN3, EFHD2, EFTUD2, EIF3C, ELK1, ELOVL5, ENTPD6, ESRRG, ETFA, EXOC3, FAAH, FARSB, FBXO31, FIG4, FLOT1, FUNDC1, FZD10, GALNT16, GAS6, GAS7, GJB2, GRIA1, GRIN1, GRK6, GRP, GRPEL2, GTF3C1, HS3ST2, IL33, ISOC1, KIFC2, KLHL18, LMTK3, LUM, MAP1S, MAPK8IP2, MAPRE3, MCM3AP, MED24, MGST3, MIB2, MICAL2, MNT, MRPL39, MSX1, NAB1, NCBP1, NDNF, NEURL4, NID2, NISCH, NME7, NONO, NPTX1, NR1D2, NRXN2, NT5E, NUDCD3, OGN, OLFM1, OTUB1, PA2G4, PDE3A, PDE7B, PDIA6, PI4KB, PIP5K1C, PKMYT1, PLS3, POR, POU3F2, PPP1R3F, PPP2R1A, PPP2R5B, PRCC, PRPF31, PSRC1, RAB26, RASD1, RFTN1, RFX1, RGS14, RNPS1, RRP12, RSRC1, RUNDC3A, SCARA5, SERPINE2, SF3A2, SGSM1, SIN3B, SLC17A7, SLC43A3, SLC4A4, SLCO1C1, SMU1, SND1, SPATA6, SSBP3, STK25, SUGP1, SVEP1, SYT7, TFIP11, THOP1, TMEM186, TNIP1, TOR1AIP1, TRAPPC12, TRIM28, TRNP1, TRO, TSPYL2, UBE2I, UBE2Q1, UNC13B, VPS4A, WBP2, WDR12, ZER1

Column: pbio.3002642.s018.xlsx-MR1_Disease_Overlap_Gene_Lists-ASD
Genes (527): ABCB6, ABHD3, ACLY, ACSL5, ACTR1B, ACTR3B, ADCY1, ADCYAP1, ADGRB2, ADGRE1, ADORA1, AEBP1, AFF1, AKAP12, ALDH1A3, ANGPT2, ANKRD29, ANO1, ANXA5, AP2M1, AP3B2, APBA2, AQP11, AQP4, AQP6, ARFGAP1, ARHGEF5, ARMCX2, ARRDC3, ASB13, ASB6, ATAD3A, ATG16L1, ATOH8, ATP1A1, ATP6V0D1, ATP6V0E2, ATXN10, AUH, B2M, BACE2, BAG3, BASP1, BAZ1A, BBOX1, BEX1, BEX2, BRPF1, BST2, BTG2, BTN2A2, BYSL, C1QB, CACNB1, CACNG2, CALR, CALY, CAMK2N1, CAP1, CAP2, CARHSP1, CASP8, CASR, CAV1, CCDC136, CCDC90B, CCNI, CD14, CD163, CD164, CD34, CD53, CD74, CDK2, CDK5RAP2, CEBPD, CELSR2, CENPT, CERK, CFL1, CHCHD4, CHCHD6, CHGB, CHPT1, CHRM1, CHRNA4, CHST3, CINP, CKB, CKS2, CLEC5A, CLN5, CNN3, CNNM4, COL8A1, COLGALT1, COPS7A, COX7A1, CP, CPNE3, CPT1A, CPT1C, CREB3L2, CREG1, CRHBP, CSNK1D, CTSC, CTSS, CXCL12, CXCL16, CYTH2, DCTN1, DCTN2, DCTN3, DCTN6, DDHD1, DDHD2, DDIT4L, DDX41, DGKG, DLX6, DNAJC17, DNM1, DPP6, DTD1, DUSP5, DYNC1I1, DYNLRB1, DYRK3, EBNA1BP2, EDN3, EFNB1, EGFLAM, EHMT2, EIF4A3, EIF4ENIF1, ELF1, ELK1, ELOVL5, ENTPD1, ENTPD6, ENTREP1, ERG, EXOC3, EXOSC10, EXTL1, F11R, FAAH, FABP3, FAM43A, FAM81A, FAR2, FARSA, FARSB, FAS, FBLN5, FBLN7, FBXO16, FBXO30, FBXO32, FBXW7, FCER1G, FEN1, FGR, FILIP1L, FKBP5, FNDC4, FOCAD, FOXN3, FOXO1, FRMPD1, FST, FUNDC1, FUS, FYRD1, GABBR2, GABRA1, GABRD, GALNT6, GAP43, GARNL3, GAS7, GBA2, GBP2, GINS3, GJC1, GLDC, GLIPR1, GNA12, GNA13, GNG7, GPATCH1, GPATCH3, GPLD1, GPR4, GPS1, GPX8, HACL1, HAVCR2, HEBP2, HELZ2, HEMK2, HENMT1, HEY2, HSBP1, HSD3B7, HSPB1, HSPB8, HYLS1, ICA1, ICAM2, ID3, IDO1, IFIH1, IFT22, IGFBP7, IK, IL10RA, IL13RA1, IL1R1, ILF3, INF2, IPCEF1, ISG20, ITGAV, ITGB1, ITGB2, ITGB5, JAG1, JAKMIP2, KANK1, KATNB1, KBTBD11, KCNAB3, KCNE4, KCNJ8, KCNJ9, KCTD13, KLC1, KLHL13, KLHL22, KLHL3, LAMA5, LANCL1, LAPTM5, LARP6, LAT2, LCMT1, LDLRAD3, LEO1, LETMD1, LGALS3, LGI3, LHFPL2, LIPG, LITAF, LMAN2L, LMO4, LPP, LRFN3, LRRC73, LRRN3, LYN, MANF, MAOB, MAP2K5, MAP3K12, MAPK12, MAPK8IP3, MAPKAPK3, MBLAC1, MC3R, MCM3AP, MCM4, ME3, MECOM, MFN1, MGP, MIB2, MLF2, MMP24, MPP2, MSI2, MSN, MSX1, MTMR7, MYC, MYLK, NACC2, NCALD, NDRG3, NEFH, NELL2, NES, NEURL3, NEURL4, NEUROD6, NFIA, NFIL3, NFU1, NID1, NIPSNAP1, NIT1, NLE1, NMNAT2, NOC2L, NOC4L, NOL6, NOMO1, NQO1, NSF, NUAK2, NUDT12, NUP210, NXT2, OBSCN, OCEL1, OLFM1, OSBPL10, OTUB1, PANX2, PARP12, PARP6, PBXIP1, PCOLCE2, PCSK1, PCYOX1L, PDE7B, PDGFRL, PDIA6, PDYN, PDZD4, PENK, PES1, PEX11B, PFKL, PFKP, PGAM5, PHACTR4, PICALM, PICK1, PIM1, PIN1, PLA1A, PLEK, PLEKHF1, PLEKHS1, PLIN2, PLSCR1, PLTP, PMEPA1, POMGNT2, POP7, POU3F2, PPARG, PPFIA3, PPME1, PPP1R3F, PPP2R1A, PPP2R2B, PPP2R5B, PQBP1, PREP, PRKAR1B, PRNP, PROS1, PRPF19, PRPH, PRPS1, PRRX1, PRTG, PRTN3, PSMB8, PSMC4, PSMD2, PSMD7, PSMG1, PTPN1, PTPN13, PTPN2, PTPRD, PTPRN, PTPRN2, PVALB, PWP2, R3HDM2, RAB20, RAB31, RAB37, RAD50, RANGAP1, RASAL1, RBMS1, RBPMS, RBPMS2, RCC2, RFX4, RGS19, RGS2, RHBDF2, RMND5B, RNASEK, RNF157, RNF19B, RNFT2, ROGDI, RPN2, RPP40, RRP1, RRP15, RRP9, RTN1, S100A11, SAE1, SAXO4, SCAF1, SERPINE2, SERPING1, SF3A1, SH3GL2, SH3GLB1, SHC1, SIAH3, SKIC2, SLC10A4, SLC16A9, SLC25A44, SLC2A12, SLC30A10, SLC43A3, SLC4A1AP, SLC6A17, SLC7A2, SLIRP, SMYD3, SNAP23, SNCG, SNRPA, SNX18, SNX31, SOBP, SOX9, SP110, SP140, SPAG7, SPARC, SPATA7, SPON2, SPP1, SPRYD3, SQSTM1, SRGN, SRP68, SRP72, SST, STAB1, STAT4, STIP1, STK25, STK39, SUGP1, SUGP2, SUV39H1, SVIL, SVOP, SYP, TAC1, TADA3, TANC1, TBC1D7, TCEAL3, TGFBI, TGFBR3, THBS1, THOC5, TICAM1, TIMP2, TLR2, TM4SF1, TMED9, TMEM121, TMEM51, TNFRSF1A, TNFRSF1B, TOX2, TPST2, TRAF3IP2, TRAPPC9, TRIM21, TRIM3, TRIM56, TSPO, TSPYL5, TTF2, TUBB2B, TUBG2, TXNDC9, UBA1, UNC13A, UQCRC2, UROS, USP11, USP20, USP39, USP5, VAMP1, VAMP2, VAMP5, VAMP8, VAT1L, VGF, VIM, VPS4A, VPS51, VSNL1, WDR1, WDR33, WIPF1, WNK1, XRCC1, YWHAB, ZBTB10, ZBTB9, ZFAT, ZFP36, ZFP36L1, ZIC2

Column: pbio.3002642.s018.xlsx-MR1_Disease_Overlap_Gene_Lists-BD
Genes (125): A2M, ABHD3, ACACB, ACTR3B, ADGRB2, ADGRG6, AFF1, ARL4D, ATP11A, ATP1A2, ATXN10, BDNF, BIRC3, BTN2A2, C2CD2, CACNB1, CACNG3, CAMK2N1, CAP2, CAPN2, CCKBR, CD74, CDC25B, CDC42EP4, CHPT1, CORO1A, CPNE3, CRYL1, CX3CL1, CYP39A1, DGKG, DOK5, DUSP6, EFEMP1, ELP5, ENDOU, ENSA, ENTREP1, ETNPPL, ETS2, ETV5, FAM131A, FBXW7, FCGR2B, FKBP5, FMO5, FNDC4, FOXO1, GABARAPL1, GALNT4, GBE1, GNA12, GNG3, GPC5, HADH, HEPH, IL17RB, ITGAM, ITGB2, ITGB4, ITPKA, KCNF1, LBH, LGALS3, LIMA1, LMAN2L, LMO4, LRRN3, LY86, MCM6, MECOM, MR1, MTM1, NDRG3, NEUROD6, NOTCH2, NRGN, NRN1, OLFM1, OPN3, PAK6, PAX6, PDGFRL, PEX5, PKNOX2, PLA2G4A, PLIN2, PMPCA, PON2, PPARG, PROM1, PRSS23, PSMD2, PTPRR, PVALB, R3HDM2, RAB31, RFTN1, RHOBTB3, RMND5B, RNASE4, RUNDC3A, SDC4, SLC14A1, SLC18A2, SLC1A4, SLC25A1, SLC25A20, SLC30A3, SOX9, SPON2, SST, STAB1, STK25, STX1A, TAC1, TIMP3, TLL2, TREM2, TRMT2B, TUBG2, UROS, USP4, VGF, WDR13

Column: pbio.3002642.s018.xlsx-MR1_Disease_Overlap_Gene_Lists-IBD
Genes (1618): A2M, AACS, AASS, ABCA12, ABCA4, ABCA5, ABCA7, ABCA9, ABCB6, ABCC6, ABCF2, ABCG2, ABHD12, ABHD12B, ABHD15, ABHD3, ABHD5, ABI3, ABR, ACACB, ACAD8, ACADM, ACBD5, ACOT11, ACOT9, ACOX2, ACSL5, ACSM5, ACTR1B, ACTR8, ACVRL1, ACY1, ACYP2, ADAM17, ADAMTS1, ADAMTS8, ADAMTSL1, ADAMTSL4, ADAP2, ADARB1, ADARB2, ADCY1, ADCY4, ADGRE1, ADGRE5, ADGRF5, ADGRG6, ADIPOR2, ADORA1, ADORA2B, ADRA1D, AEBP1, AFAP1L1, AFF1, AGA, AGMAT, AGMO, AGPAT1, AGPAT2, AGPAT5, AIF1L, AJUBA, AK3, AKNA, ALDH1A1, ALDH1A2, ALDH1A3, ALDOA, AMACR, AMPH, ANGPT2, ANGPTL2, ANGPTL6, ANKMY2, ANKRD29, ANKRD40, ANKRD46, ANO1, ANO2, ANPEP, ANTXR1, ANTXR2, ANXA11, ANXA3, ANXA5, AP1M1, AP2A2, AP2B1, AP3D1, AP3M2, APBA2, APBB1IP, APOD, APOL6, APPL2, AQP1, AQP11, AQP6, ARAP3, ARF3, ARFGAP1, ARHGAP1, ARHGAP15, ARHGAP18, ARHGAP22, ARHGAP28, ARHGAP33, ARHGAP9, ARHGEF10, ARHGEF5, ARHGEF7, ARMCX2, ARPC3, ARPC5, ARRDC3, ASB13, ASNS, ASPA, ASXL1, ATF3, ATF4, ATG101, ATG4B, ATP1A1, ATP6V0D1, ATP6V0E2, ATP6V1B2, ATP6V1D, AUH, AVPI1, B3GNT9, B4GALT3, BACE2, BAG3, BAIAP2L1, BASP1, BAZ1A, BCAR3, BCAS1, BCL3, BCL6B, BCS1L, BDNF, BECN1, BEX1, BEX2, BGN, BHLHE22, BIRC3, BLCAP, BMF, BMP2K, BMP3, BMP5, BMX, BNIP3L, BOK, BRF2, BST2, BTBD10, BTBD16, BTBD9, BTG2, BTN2A2, BUB3, BYSL, C1QA, C1QB, C2, C2CD2, C3, C3AR1, CAB39L, CABLES2, CACNA1H, CACNA2D4, CACNB3, CACNG1, CALD1, CALM3, CALR, CALY, CAMK2A, CAMK2N1, CAMKMT, CAMSAP1, CAP1, CAP2, CAPG, CAPN1, CAPN2, CAPZB, CARD9, CARHSP1, CASP8, CASR, CAT, CAV1, CBLN3, CBR3, CBR4, CBY1, CCDC102A, CCDC136, CCNI, CCP110, CCR2, CCR5, CCT4, CCT5, CCT7, CD14, CD163, CD164, CD247, CD276, CD2AP, CD300A, CD300LF, CD300LG, CD34, CD38, CD4, CD48, CD53, CD72, CD74, CD82, CD84, CD86, CD9, CDC25B, CDC37, CDC37L1, CDC42EP1, CDC42EP4, CDH5, CDHR3, CDK14, CDK19, CDKN2C, CDR2, CDR2L, CDV3, CEBPD, CENPM, CENPV, CEP128, CEP41, CERK, CFL1, CFL2, CGNL1, CHCHD4, CHDH, CHERP, CHMP1A, CHPT1, CHRD, CHST12, CIDEB, CKB, CKS2, CLDN11, CLDN2, CLEC11A, CLEC14A, CLEC5A, CLEC7A, CLIC4, CLIC5, CLIC6, CLIP1, CLIP2, CLMN, CLSPN, CLSTN1, CLTA, CMAS, CMIP, CMSS1, CNIH4, CNNM4, CNOT8, CNP, CNPY3, CNRIP1, COBLL1, COG1, COG7, COIL, COL13A1, COL14A1, COL1A2, COL27A1, COL4A3, COL4A4, COL5A3, COL6A3, COL8A1, COPA, COPS7A, COPZ1, CORO1A, COX18, COX6B2, COX7A1, CP, CPA6, CPM, CPNE2, CPNE3, CPNE6, CPQ, CPT1A, CPT1C, CPT2, CRABP2, CRACR2B, CRB3, CRCP, CREB3L2, CREB5, CRIP2, CRLF3, CRMP1, CRTAP, CRY2, CRYBG3, CRYL1, CSF1R, CSF2RB, CSF3R, CSNK1D, CSNK1E, CSNK2A2, CSRNP2, CTDP1, CTDSP1, CTH, CTNNAL1, CTNNB1, CTNNBIP1, CTSC, CTSH, CTSS, CTXN1, CWC22, CWH43, CX3CL1, CX3CR1, CXCL16, CYP26A1, CYP27A1, CYP2S1, CYP39A1, CYSLTR1, DAND5, DAP, DAPK2, DARS2, DBN1, DBNL, DCAF6, DCSTAMP, DCTN2, DCTN6, DDC, DDHD1, DDX28, DDX41, DDX51, DDX54, DEDD, DENND1B, DENND2D, DEPDC1B, DEPDC5, DEPDC7, DEPTOR, DGCR8, DGKD, DGKG, DHX58, DKK3, DLC1, DLG3, DLG4, DLGAP4, DMRT2, DMTN, DMWD, DNAJB5, DNAJC11, DNAJC17, DNAJC30, DNAJC7, DNAL1, DNMT1, DOCK1, DOCK10, DOCK5, DOCK8, DOK5, DPH5, DPYSL4, DRAM2, DROSHA, DTL, DTWD1, DUSP10, DUSP16, DUSP5, DUSP6, DYM, DYNLRB1, DYNLT3, DYRK3, EBF1, EBF3, ECHDC1, ECM2, EDN3, EEPD1, EFCAB14, EFEMP1, EFEMP2, EFNB1, EFNB3, EFTUD2, EGFLAM, EHD3, EIF2AK2, EIF2D, EIF3G, EIF4B, EIF4G1, EIF4G3, EIF4H, ELF4, ELOVL5, ELP2, ELP3, EMC10, EMCN, EMD, EMILIN1, EMILIN2, EML3, ENDOD1, ENDOV, ENHO, ENPP1, ENPP2, ENPP6, ENSA, ENTPD1, ENTPD3, ENTPD6, EOMES, EPHA2, EPN3, EPS8L3, ERBB3, ERCC3, ERI3, ERICH5, ERP27, ETFA, ETS1, ETS2, ETV5, EXOC3, EXOC6, EXPH5, F3, F5, FAAH, FABP3, FAM107B, FAM110B, FAM163A, FAM171A1, FAM193A, FAM53C, FAM81A, FAR2, FBLIM1, FBLN7, FBXL2, FBXO16, FBXO25, FBXO30, FBXO31, FBXO34, FBXO41, FBXW10, FBXW7, FCER1G, FCGR2B, FCGRT, FEN1, FEZ1, FEZ2, FGD2, FGD3, FGF5, FGFR2, FGFR3, FGR, FHDC1, FHL2, FIBCD1, FICD, FIG4, FILIP1L, FKBP5, FLI1, FLT3, FMO5, FNBP1, FNDC4, FNTA, FOLH1, FOLR1, FOS, FOXC1, FOXF1, FOXJ1, FOXN3, FOXP1, FOXP4, FOXQ1, FRAT2, FRMD4B, FST, FXYD3, FYN, FZD7, FZR1, GAB1, GABBR2, GABRD, GAK, GAL3ST4, GALM, GALNT6, GARNL3, GART, GAS6, GATA2, GBA2, GBP2, GBP4, GBP5, GCA, GCGR, GCLM, GCNT1, GDA, GFPT2, GGA2, GGT5, GIMAP6, GIPC2, GJB1, GJB2, GJC2, GLB1L2, GLDC, GLI3, GLIPR1, GM2A, GNA11, GNA12, GNB3, GNG11, GNG4, GNL2, GOLIM4, GOLT1A, GORASP2, GPATCH1, GPATCH3, GPD1L, GPLD1, GPM6B, GPR137B, GPR174, GPR19, GPR34, GPR37, GPR4, GPRC5C, GPX8, GRAP, GRB2, GREM1, GRK6, GRPEL2, GRTP1, GRWD1, GSK3A, GSPT2, GSTO1, GUCY2C, HACL2, HADH, HADHB, HAVCR2, HEATR1, HEATR5A, HELZ2, HEPH, HEY2, HIRIP3, HK1, HKDC1, HMG20A, HNRNPA2B1, HOOK1, HP1BP3, HPCAL1, HPGD, HPGDS, HS3ST2, HS3ST3A1, HSBP1, HSBP1L1, HSD11B1, HSD17B14, HSDL2, HSP90AB1, HSPA4, HSPB8, HSPG2, HSPH1, HTR3A, HVCN1, HYLS1, HYOU1, ICA1, ICAM2, ID1, ID3, IDO1, IFI44, IFIH1, IFIT3, IFT172, IFT22, IFT88, IGF1R, IGFBP2, IGFBP7, IGHMBP2, IGSF6, IGSF8, IKBIP, IKZF1, IKZF3, IL10RA, IL10RB, IL12RB1, IL15, IL16, IL17RB, IL1A, IL1R1, IL23A, IL33, IL34, IL6ST, ILF2, ILF3, IMPA2, IMPDH2, INF2, ING1, INMT, INPP5A, INPP5J, INTS3, IP6K2, IPCEF1, IPO5, IQCC, IQCF5, IQSEC2, IRF4, IRF5, ISG15, ISG20, ISL1, ISLR, ISLR2, ISOC1, ITGA1, ITGA6, ITGAM, ITGAV, ITGB1, ITGB2, ITGB4, ITGB5, ITGB6, ITGB7, ITM2A, ITM2C, ITPA, ITPKA, JAG1, JAZF1, JUNB, KANK1, KANK2, KANK4, KANSL1L, KAT2A, KBTBD11, KCNE2, KCNG1, KCNJ8, KCNK5, KCNK6, KCNS1, KCTD13, KCTD9, KDELR3, KIF13B, KIF1C, KIF3C, KIF5B, KIFC2, KISS1R, KLC1, KLF2, KLHDC3, KLHL13, KLHL22, KLHL26, KLHL3, KLHL34, KPNA2, KRCC1, KRT18, KRT73, KY, KYNU, L1CAM, L3HYPDH, L3MBTL2, LAMA5, LAMC2, LANCL2, LANCL3, LAP3, LAPTM4B, LAPTM5, LASP1, LAT2, LATS2, LAYN, LBH, LBP, LCAT, LCK, LCMT1, LDLRAD3, LDLRAP1, LEF1, LEFTY2, LEO1, LEPR, LETM1, LETMD1, LGALS3, LGMN, LIMA1, LIN7A, LINGO1, LIPA, LIPG, LMAN2L, LMCD1, LMO4, LMTK3, LNX1, LOXL1, LOXL4, LPCAT2, LPP, LRP5, LRRC3, LRRC47, LRRC75B, LRRC8A, LRRN3, LSM11, LSM14B, LSR, LTA4H, LUM, LY86, LYN, LZTR1, LZTS1, MAGED1, MAGEL2, MAMLD1, MANEA, MANF, MAP1S, MAP2K1, MAP2K5, MAP3K15, MAP3K5, MAP4K1, MAP6, MAP7, MAPK11, MAPK14, MAPK7, MAPRE3, MATK, MBOAT1, MBP, MCAM, MCFD2, MCM3AP, MCM4, MDFIC, ME3, MEAF6, MECOM, MED16, MED17, MED24, MED25, MED29, MEGF10, MEIS1, MESP1, METAP1, MFF, MFN2, MGP, MGST1, MGST3, MIB2, MICALL1, MIER2, MIMS2, MINPP1, MKRN3, MKX, MLX, MMAB, MME, MMEL1, MMP15, MNT, MOB3B, MOBP, MORF4L2, MPEG1, MPP7, MR1, MRC2, MRPL38, MRPS11, MRPS5, MRRF, MS4A7, MSI2, MSN, MSRB3, MSX1, MTFMT, MTHFSD, MTM1, MTMR11, MTMR3, MTMR7, MXD3, MXRA8, MYADM, MYBPC3, MYBPH, MYCBP, MYH14, MYH3, MYL1, MYL4, MYLK, MYO10, MYO1D, MYOM2, MYRF, NAA35, NAB1, NAB2, NABP2, NADK, NAPB, NAT14, NCALD, NCBP1, NCDN, NCKAP1L, NCOA3, NCOA5, NDRG1, NDRG2, NDRG3, NEFH, NELFA, NELFCD, NES, NEURL3, NEXN, NFATC1, NFE2L2, NFE2L3, NID1, NID2, NINJ2, NIPSNAP1, NIT1, NLGN2, NLRP12, NLRX1, NMD3, NME1, NME7, NMT1, NNMT, NOL6, NOLC1, NOMO1, NONO, NOP10, NOP2, NOP56, NOP58, NOTCH1, NOTCH3, NPAS2, NPTX1, NQO1, NQO2, NR1H3, NR4A2, NRCAM, NRIP3, NSFL1C, NSMF, NT5DC2, NUAK2, NUB1, NUCB2, NUDCD3, NUDT12, NUDT4, NUP210, NUP62, NUP93, NWD2, NXT2, OAS3, OCEL1, OCLN, ODF2, OGN, OLFM1, OLFML1, OLIG3, OPCML, OPLAH, OSBPL10, OSBPL3, OSM, OTOP2, OTUB1, OTUD7A, OVOL2, OXSR1, P2RX4, P2RY12, P2RY6, PACS1, PACS2, PADI2, PAF1, PAK2, PANX2, PAPSS1, PARP10, PARP14, PARP3, PARP4, PAXIP1, PBX4, PCBP1, PCBP3, PCOLCE2, PCSK1, PCTP, PDCD2L, PDCL3, PDE1A, PDE1C, PDE3A, PDE8A, PDE9A, PDGFRL, PDIA6, PDK4, PDZD4, PEX10, PEX11B, PEX5, PFKL, PFKP, PGAM1, PGBD5, PGM2L1, PGM3, PGRMC1, PHACTR4, PHKA1, PHLDB1, PHLDB2, PHRF1, PHYH, PI4KA, PI4KB, PICALM, PIK3R2, PIM1, PITPNC1, PJA1, PKNOX2, PKP3, PLA1A, PLA2G7, PLCH1, PLD3, PLEK, PLEKHA1, PLEKHF1, PLEKHG1, PLEKHG3, PLEKHH1, PLEKHH3, PLEKHS1, PLIN2, PLIN3, PLIN4, PLK2, PLLP, PLS1, PLS3, PLSCR1, PLXNA2, PMEPA1, PMP22, PMPCA, PNMA1, PNMA2, PODXL, POGK, POLDIP3, PON3, POP7, POR, POSTN, POU2F3, PPARG, PPBP, PPFIA3, PPFIBP2, PPIF, PPME1, PPP1R13B, PPP1R14A, PPP1R1B, PPP1R3B, PPP1R3F, PPP1R8, PPP1R9B, PPP2R1A, PPP2R5B, PPP3CC, PQBP1, PRDM8, PRKCH, PRKD2, PRMT1, PRMT6, PRNP, PROM1, PROS1, PROSER2, PRPS1, PRR5L, PRRX1, PRSS12, PRSS22, PSMA1, PSMA4, PSMB9, PSMC2, PSMD6, PSRC1, PTBP3, PTER, PTGFR, PTGR2, PTHLH, PTPN1, PTPN13, PTPN2, PTPN3, PTPN7, PTPRA, PTPRB, PTPRC, PTPRD, PTPRO, PTPRR, PTRH2, PVALB, PYGO2, PYURF, QPCTL, R3HDM2, R3HDM4, RAB11B, RAB11FIP1, RAB20, RAB31, RAB33A, RAB36, RAB5C, RABIF, RAD50, RAMP3, RANGAP1, RAP2A, RAPGEFL1, RARB, RARRES2, RASAL1, RASAL3, RASGRP2, RASGRP3, RASSF2, RASSF4, RASSF9, RBFOX2, RBM10, RBM42, RBM45, RBMS1, RBMS3, RBPJ, RBPMS, RBPMS2, RCBTB1, RCC2, RCSD1, RDX, REEP4, REM1, REM2, REXO4, RFK, RFTN1, RGL1, RGMA, RGP1, RGS16, RGS19, RGS2, RGS3, RGS7BP, RHBDF2, RHD, RHOBTB3, RHOD, RHOQ, RIMKLA, RIN2, RMND5B, RNASE1, RNASE4, RNASEK, RNF10, RNF112, RNF122, RNF128, RNF144B, RNF149, RNF152, RNF157, RNF19B, RNF41, ROBO4, ROCK1, ROGDI, RORA, RPAIN, RPN2, RPP25, RPS6KA1, RPS6KA2, RPS6KC1, RRP12, RSBN1L, RSPO1, RSPO2, RSRC1, RTCB, RTN1, RTN4R, RUFY1, RUNDC3B, RUVBL1, RXFP1, S100A11, S1PR5, SAAL1, SACM1L, SAE1, SAG, SALL3, SAMSN1, SATB2, SCARF1, SCRN2, SCUBE1, SDC4, SDE2, SDSL, SEC14L5, SEC22C, SELPLG, SEMA3B, SEMA4D, SEMA4F, SEMA6D, SEPHS2, SERINC5, SERP1, SERPINE1, SERPINE2, SERPINF1, SERPING1, SERTAD4, SEZ6L, SF3A1, SF3A2, SFXN5, SGK2, SGMS2, SGPP2, SH3D19, SH3GL2, SH3GLB1, SH3RF2, SH3RF3, SH3YL1, SHC1, SHE, SHH, SHTN1, SIDT1, SIPA1L2, SIRPA, SKIC2, SKIC8, SLAIN1, SLAMF1, SLAMF8, SLC12A4, SLC12A8, SLC14A1, SLC16A4, SLC16A6, SLC16A9, SLC17A8, SLC18A1, SLC18A2, SLC19A3, SLC1A4, SLC22A23, SLC25A20, SLC25A22, SLC25A42, SLC26A4, SLC2A1, SLC30A10, SLC30A3, SLC35G1, SLC38A2, SLC38A4, SLC39A4, SLC39A8, SLC3A1, SLC40A1, SLC44A1, SLC4A4, SLC5A7, SLC6A11, SLC6A4, SLC6A7, SLC6A8, SLC6A9, SLC7A2, SLC7A7, SLC7A8, SLCO1C1, SLFN5, SLITRK6, SMAD6, SMAD7, SMAGP, SMAP2, SMO, SMPDL3A, SMU1, SMYD3, SNAPC3, SNAPIN, SNCA, SNCG, SND1, SNRPA, SNRPC, SNRPD3, SNX24, SNX5, SOBP, SOD3, SORBS3, SOX10, SOX17, SOX7, SP110, SP140, SPAG7, SPARC, SPATA18, SPHK1, SPINT1, SPON2, SPP1, SPRYD3, SQSTM1, SRF, SRGN, SRP68, SRP72, SS18, SSBP3, SSPN, SSU72, ST14, ST3GAL2, ST3GAL4, ST6GALNAC2, ST6GALNAC5, STAB1, STARD13, STARD7, STAT4, STAT5A, STEAP1, STEAP2, STEAP3, STEAP4, STIP1, STK11IP, STK25, STK32A, STK39, STX1A, STX3, STXBP3, SUGP1, SVEP1, SYDE1, SYDE2, SYN1, SYNE3, SYNGR2, SYT17, SYT7, SYTL2, TACC2, TAF6, TAGLN3, TALDO1, TANC1, TANK, TAOK2, TASP1, TBC1D12, TBC1D4, TBC1D7, TBXAS1, TC2N, TCEA3, TCEAL3, TCF7L2, TDRD3, TEC, TEK, TEP1, TERF2IP, TESK2, TFDP2, TGFBI, TGFBR2, TGM3, THBD, THG1L, THNSL2, THOP1, THRA, THSD4, THYN1, TICAM1, TIE1, TIGD5, TIMCC, TIMP2, TIMP3, TIPE2, TJP2, TJP3, TLR2, TLR7, TM4SF1, TM6SF1, TM7SF3, TM9SF4, TMC7, TMCC3, TMED9, TMEM106A, TMEM11, TMEM123, TMEM125, TMEM132A, TMEM135, TMEM150C, TMEM154, TMEM176A, TMEM186, TMEM203, TMEM204, TMEM220, TMEM229B, TMEM37, TMEM42, TMEM51, TMEM63A, TMEM71, TMEM72, TMEM8B, TMEM98, TMOD1, TMPRSS6, TMTC2, TMUB2, TNFAIP6, TNFRSF1A, TNFRSF1B, TNFSF12, TNFSF13B, TNIP1, TNNC1, TNPO3, TNS1, TOB2, TOP1MT, TOR1A, TOR1AIP1, TOR1AIP2, TOX2, TPM2, TPST2, TRAF3IP2, TRAFD1, TRAK2, TRAPPC12, TRAPPC9, TRIM21, TRIM27, TRIM3, TRIM36, TRIM40, TRIM45, TRIM46, TRIM56, TRIM8, TRIM9, TRIP10, TRMT10B, TRMT2B, TRMT6, TRMT61A, TRNP1, TRO, TRPM6, TSC22D1, TSC22D3, TSPAN15, TSPAN2, TSPYL2, TSPYL5, TTC22, TTC23, TTC5, TTLL1, TTR, TTYH2, TUBB2A, TUBB2B, TUFT1, TUSC3, TYW1, TYW2, U2AF2, UBALD1, UBASH3B, UBE2I, UBE2Q1, UBTD1, UCP2, UNC13B, UNC5A, UNC5B, UQCRC2, USH1C, USP10, USP11, USP20, USP21, USP30, USP39, USP4, USP54, VAMP1, VAMP5, VAMP8, VASH2, VAV1, VAV3, VEZF1, VGF, VIM, VMA21, VPS26B, VPS4A, VPS51, VPS53, VRK2, VSIG10, VSIG2, VSNL1, VTI1A, VWF, WDR1, WDR12, WDR13, WDR47, WDR48, WDR5, WDR70, WDR73, WFDC2, WFS1, WIPF1, WIPF2, WIPI2, WNK1, WNK4, WRNIP1, WWP2, XAF1, XDH, XPNPEP1, XYLT2, YPEL1, YWHAB, YWHAG, ZBP1, ZBTB10, ZBTB3, ZBTB4, ZBTB46, ZCCHC24, ZDHHC23, ZER1, ZFAND2A, ZFP36, ZFP36L1, ZFPL1, ZFPM2, ZMAT2, ZMYND19, ZSCAN2, ZSWIM1, ZSWIM3, ZYX

Column: pbio.3002642.s018.xlsx-MR1_Disease_Overlap_Gene_Lists-MDD
Genes (34): ADGRB2, AGA, ARFIP2, CARD9, CITED1, CLIC6, CNR2, COL4A3, CTNNBIP1, DDHD1, DNAJB5, DOK5, E2F1, EDN3, EGR4, FBLN7, FST, KCNE4, LBH, MAFK, MANF, MMEL1, MYOM2, NUCB2, OSBPL3, PHLDB2, PKP3, PPP3CC, PRNP, PWP2, RMDN3, STK40, SVIP, UROS

Column: pbio.3002642.s018.xlsx-MR1_Disease_Overlap_Gene_Lists-PTSD
Genes (145): ACSL5, ADAMTS1, AKAP12, ALDH1A1, ANO2, ANXA3, AOAH, APOLD1, ARAP3, ARC, ARHGAP22, ARMC6, ARRDC3, ATOH7, AVPI1, BCL7A, BMAL1, BMP2K, C2CD2, CALD1, CAPN5, CARD9, CD84, CDH5, CDK2, CEBPD, CEP128, CHST3, COL1A1, COL1A2, COL8A1, COLEC12, CP, CRACR2B, CTSS, CYP26A1, DNMT1, DOCK10, DTD2, DYM, DYNLRB1, EGR4, ELK1, ENTREP2, EPN3, FBLIM1, FBLN5, FBXO31, FGD3, FKBP5, FOSL2, GAL3ST4, GBP4, GNG4, GPR4, GPR6, GRB2, GRM2, GTF2F1, IGF1R, IGF2, IGFBP2, IL12RB1, IL1R1, INPP5A, IP6K1, JUNB, KANK2, KCNE4, LATS2, LMCD1, LPP, LTA4H, LTBP1, MAOB, MCM6, MED24, MTMR11, MYH3, NFIL3, NID1, NISCH, NNMT, NOVA2, NPTX1, OSBPL3, PAXIP1, PCYT1A, PDK4, PHYHIP, PLEKHH1, PLIN2, PPFIBP2, PPP1R3B, PRDM8, PROM1, PRSS23, PTPN13, PTPN7, PTPRU, PYROXD2, RAB20, RASAL3, RASD1, RASGRP3, RCSD1, RELL1, RENBP, RNF152, SATB2, SCN4B, SEMA4D, SEMA4F, SIN3B, SLC13A4, SLC16A6, SLC16A8, SLC38A7, SLC7A2, SMTN, SNX5, SST, STMN4, SVIL, SWT1, SYNM, SYNPO2, TCEA3, TGFBR3, THBD, TMC7, TMEM106A, TNFRSF1A, TNS1, TOP1MT, TPM2, TSC22D1, TSC22D3, TUFT1, TXNIP, VIM, WBP2, ZFP36, ZFPM2, ZIC1

Column: pbio.3002642.s018.xlsx-MR1_Disease_Overlap_Gene_Lists-SCZ; pbio.3002642.s018.xlsx-MR1_Disease_Overlap_Gene_Lists-Unnamed_20
Genes (501): A2M, AASS, ABCG2, ABHD3, ABR, ACACB, ACLY, ACOT11, ACTA1, ACTL6B, ACTR1B, ACVRL1, ADAMTS1, ADAMTS8, ADARB1, ADGRB2, ADGRG6, ADGRL1, ADIPOR2, ADORA2B, AFF1, AHNAK, ALDH1A3, AP2A2, AP2M1, AP3D1, APBA2, APBB1, APRT, AQP1, AQP4, ARC, ARFIP2, ARG2, ARHGEF7, ARL4D, ARMC6, ARMCX2, ARPC4, ASB13, ASNS, ASPN, ATG101, ATG16L1, ATP11A, ATP1A2, ATP6V0A1, ATP6V0D1, ATP6V0E2, ATXN10, AVPR1A, B4GALNT1, BAG3, BASP1, BBOX1, BCAR3, BDNF, BEX1, BIRC3, BYSL, C1QB, C2CD2, CAB39L, CACNB1, CACNB3, CACNG2, CACNG3, CAPN1, CAPN2, CARHSP1, CCK, CCKBR, CD38, CDC25B, CDC42EP4, CDK1, CDK14, CEBPD, CELF3, CENPT, CERK, CFL1, CHPT1, CHRD, CHST1, CHST3, CITED1, CKB, CLSTN1, CNN3, COLQ, COPS7A, CORO1A, CP, CPED1, CPNE3, CPT2, CREB3, CRHBP, CRMP1, CRTAC1, CRYBG3, CRYL1, CSNK1D, CTDP1, CTH, CX3CL1, CXCL12, CYTH2, DAB2, DCTN1, DCTN2, DCTN3, DDHD2, DDX41, DEPDC5, DEPTOR, DGKG, DNAJB5, DNAJC11, DNM1, DNMT1, DOK5, DPYSL4, DUSP5, DUSP6, DYNC1LI1, DYNLT3, EDN3, EDNRB, EFEMP1, EFHD1, EFHD2, EFNA3, EGR4, EHMT2, ELAC2, ELK1, ELOVL5, ELP5, EMCN, EML3, ENDOU, ENSA, ENTREP1, ERCC3, ESRRG, ETNPPL, ETS1, ETS2, ETV1, ETV5, EXOC3, EXPH5, EXTL1, F3, FABP3, FAM131A, FARSA, FBLN5, FBXL2, FBXL7, FBXW7, FHL2, FILIP1L, FKBP5, FMO5, FNDC4, FOCAD, FOS, FOXG1, FOXO1, FXYD3, GABARAPL1, GABBR2, GABRB1, GABRD, GATM, GDI1, GLI3, GNA12, GNA13, GNG3, GPC5, GPM6B, GPR137B, GPR6, GPR88, GPS1, GRWD1, GSK3A, HADHB, HAPLN2, HCN2, HEBP2, HEPH, HS3ST2, HSBP1, HSDL2, HSPB1, HSPB8, HTRA2, ICA1, IER2, IFT22, IGF2, IGFBP7, IL10RA, IL17RB, IL1R1, IL33, IL6ST, IMPA2, INF2, ING2, INPP5J, IP6K2, IRAK4, ISG15, ISLR, ITGA6, ITGAV, ITGB4, ITIH2, ITIH5, ITM2A, ITM2C, ITPKA, JUNB, KANK1, KAT2B, KATNB1, KCNC3, KCNF1, KCNH2, KCNJ8, KCNJ9, KLF10, KLHDC3, LAPTM4B, LARP6, LBH, LBP, LEF1, LGALS3, LIMD1, LMO2, LMO4, LOXL2, LPP, LRFN3, LRFN4, LRIG1, LRP2BP, LRRC59, LRRN3, LYN, LZTS1, MAFK, MAOB, MAP3K12, MAPK8IP2, MAPK8IP3, MAPKAPK3, MATK, MCM6, MECOM, METAP1, MGST3, MICAL2, MLF2, MMP17, MMP24, MR1, MSN, MTM1, MYO10, MYO1B, NAB2, NACC2, NDNF, NDRG1, NDRG2, NDRG3, NEUROD6, NFE2L2, NFU1, NISCH, NIT1, NME1, NOC4L, NOTCH2, NOTCH3, NPAS3, NPTXR, NQO1, NR4A1, NR4A2, NR4A3, NRGN, NRN1, NSG2, NSMF, NT5DC2, NTSR2, NUP93, NXT2, OCEL1, OLFM1, OPN3, OSBPL3, OTUB1, PAK2, PAK6, PARP6, PAX6, PBXIP1, PCTP, PDGFRL, PDK4, PENK, PEX5, PFKP, PHKA1, PIN1, PIP5K1C, PIPOX, PIR, PITPNC1, PKNOX2, PLA2G4A, PLCH1, PLD3, PLEKHB1, PLEKHF1, PLEKHF2, PLEKHS1, PLIN2, PLIN3, PLS1, PLTP, PLXNA2, PMPCA, POLR1C, PON2, PON3, POSTN, PPBP, PPM1G, PPME1, PPP1R17, PPP2R1A, PPP2R2B, PPP2R5B, PPP3CC, PPP5C, PQBP1, PRKAR1B, PRKCH, PRMT1, PROM1, PRPS1, PRSS23, PSMA4, PSMB7, PSMD2, PSMD7, PSRC1, PTGFR, PTPN13, PTPRB, PTPRN, PTPRR, PVALB, R3HDM2, RAB20, RAB26, RAB31, RABIF, RAMP3, RANGAP1, RAP2B, RARB, RASSF4, RASSF8, RFK, RFTN1, RFX4, RGL1, RGP1, RGS6, RHBDF2, RHOBTB1, RHOBTB3, RING1, RMND5B, RNF19B, ROCK1, ROGDI, ROM1, RPP25, RPS6KA2, RRP1, RUNDC3A, RUNDC3B, S100B, SAE1, SDC4, SEC31B, SERP1, SERPINE2, SERPING1, SF3B3, SH3GL1, SH3GLB1, SHTN1, SLC13A3, SLC14A1, SLC17A6, SLC1A4, SLC24A2, SLC25A1, SLC25A14, SLC25A20, SLC25A22, SLC30A3, SLC39A8, SLC4A4, SLC6A11, SLC7A2, SLC7A8, SLCO1C1, SOBP, SOD3, SOX9, SP110, SPAG7, SPON2, SPTBN2, SSPN, SST, ST3GAL6, STK39, STRN4, STX1A, SUCLG2, SUGP2, SV2B, SVEP1, SYP, SYT5, TAC1, TAF7L, TAGLN3, TASP1, TBC1D4, TBC1D8, TEP1, TGFBR3, THOP1, TIMP3, TLL2, TLR2, TM6SF1, TM7SF3, TMED5, TMEM121, TMEM176A, TMEM176B, TMPRSS5, TNFRSF1A, TNFSF10, TNFSF12, TNS2, TOB2, TOR1AIP2, TRAF3IP2, TRIM27, TRIM3, TRPC3, TSC22D3, TTYH1, TUBB2B, TUBG2, TYW2, UMPS, UROS, USP5, VGF, WASF2, WDR13, WDR18, WFS1, WIF1, WIPF1, XRCC1, YPEL1, ZC3H13, ZFP36L1, ZMAT4, ZYX

Column: pbio.3002642.s018.xlsx-MR2_Disease_Overlap_Gene_Lists-AAD
Genes (34): ACHE, ANKS1B, ASIC2, CDHR1, CEP83, CTIF, E2F3, EFHD2, ESRRG, FUT9, FZD10, GABRA2, GDPD5, GFOD1, HSF4, IGSF21, LYPD6, LZTS3, MSX1, NAB1, NEBL, NELFB, NR3C2, PCBD1, PDE1B, PFKFB2, PKP2, PODXL2, SNPH, SYT7, TBL1XR1, TRIB2, VDR, VOPP1

Column: pbio.3002642.s018.xlsx-MR2_Disease_Overlap_Gene_Lists-ASD
Genes (106): ABCB10, ACHE, ACTR3B, ADCY1, ADGRB2, ANXA1, ARHGAP24, ARHGEF9, ARL4C, ASAP3, ATG16L1, BASP1, BCOR, BCR, BTN2A2, BYSL, C1QTNF1, CAMK4, CAP1, CCDC136, CCDC80, CD81, CHRNA4, CINP, CNNM4, CPN1, CYTH2, DLX1, EMP1, EXTL1, FAM120A, FAM131B, FAM43A, FBLN7, FBXW7, GABRD, GADD45B, GNAI2, GNG7, GPCPD1, GPR4, GPX8, GRIK1, GRIN2D, JADE3, KBTBD11, KCNAB3, KCNE4, KLHL3, LGALS3, LHX6, MFSD6, MLIP, MSX1, MYO5B, N4BP3, NAP1L5, NDRG4, NLK, NUDT17, OBSCN, OCIAD2, P4HA1, PABPC1, PAK1, PCBD1, PIK3CB, PLEK2, PODXL2, PRKCB, PRMT8, PTPN2, PTPRN, PVALB, RALBP1, RCC2, RMND5B, SAMD8, SAMD9L, SCIN, SEC14L1, SERTAD1, SHD, SLC16A9, SLC2A12, SLC6A1, SMAD3, SNRPN, SNX31, SPARC, SYNC, SYTL3, TANC1, TGFB2, TGFBI, TGFBR3, TMEM177, TRPC1, UBXN10, UFSP1, UNC13A, USP3, VEGFA, VIL1, VRK1, YAP1

Column: pbio.3002642.s018.xlsx-MR2_Disease_Overlap_Gene_Lists-BD
Genes (33): ACTR3B, ADGRB2, ARPC2, ARPP19, BRINP1, BTN2A2, C2CD2, CAMK1, CHRDL1, CTPS2, EGR3, ENDOU, ETV5, FBXW7, GABRA4, HOMER1, KCNK1, LGALS3, NDRG4, NPTX2, PNOC, PON1, PRMT8, PVALB, RAB15, RMND5B, RPS6KA3, SPATA2L, SYNDIG1, TEAD1, USP3, WDR13, ZFHX4

Column: pbio.3002642.s018.xlsx-MR2_Disease_Overlap_Gene_Lists-IBD
Genes (358): ABCB10, ABHD12B, ACVR1C, ADARB1, ADARB2, ADCY1, ADRA1D, ADRA2A, AGBL2, AGT, AIFM2, AKAP1, ANGPTL2, ANKRD35, ANXA1, ANXA11, AP2B1, AQP1, ARF3, ARHGAP24, ARHGAP32, ARHGAP33, ARHGAP44, ARHGEF40, ARHGEF9, ARL15, ARL4C, ARPC2, ARPP19, ASAP3, AVPI1, BASP1, BEND6, BICC1, BMP3, BRAF, BRINP1, BTN2A2, BYSL, C1QTNF1, C2CD2, CALM1, CAMKK1, CAP1, CBFA2T3, CCDC136, CCDC60, CCNY, CD38, CD81, CD83, CDHR1, CDS1, CEMIP, CHN1, CHRM3, CLDN1, CLDN2, CLIC6, CLIP1, CNNM4, CNTN3, COL4A3, COL4A4, COL6A5, COL9A2, CPN1, CPQ, CSNK1E, CTDSPL, CTIF, CTPS2, CWH43, DCAF6, DCN, DHX29, DIO2, DKK3, DLG3, DNAJA4, DNAJB5, DOK3, DPY19L3, DSCAM, DSP, DUSP10, DUSP16, DUSP26, E2F3, ECI2, ELAVL2, EMP1, ENDOD1, ENHO, ENPP2, EPHX4, EPN3, ERICH5, ESAM, ETV5, F5, FAM120A, FAM53C, FAM78A, FBLN7, FBXW7, FMNL1, FNTA, FOLR1, FOSB, FOXJ1, FZD9, GABRA2, GABRD, GAL, GALNT10, GCK, GCNT2, GDPD2, GDPD5, GFOD1, GINM1, GLCCI1, GLDN, GNAI2, GPCPD1, GPR4, GPX3, GPX8, GTPBP2, GUCY2C, HAUS8, HDC, HEYL, HIPK3, HOMER1, HS3ST3A1, HSD11B1, HSF4, HTR4, HYI, INPP5J, INVS, IPO11, JUNB, KBTBD11, KCNE2, KCNK1, KCNS1, KCTD12, KDM7A, KIF5B, KLF13, KLHL2, KLHL3, KRT18, KRT2, L3HYPDH, LANCL3, LBP, LEF1, LGALS3, LHX6, LMO7, LNX2, LPL, LRRC3, LRRC3B, LRRK2, LYPD6, LYPD6B, LZTS3, MAGED2, MAN1A2, MAPK1, MATN2, MAZ, MDFIC, MEDAG, MEF2A, MEI1, MEST, METTL15, MFSD6, MGME1, MIMS2, MKX, MMP16, MPI, MSX1, MTFMT, MTPN, MUSK, MXRA8, NAB1, NAP1L3, NAP1L5, NARS2, NCAN, NDRG2, NDRG4, NEBL, NELFB, NEXN, NLK, NMT2, NPAS2, NPTX2, NR3C2, OLFM2, OSBPL3, P4HA1, PAK1, PARVB, PBX1, PCBD1, PDE1B, PDIA5, PFKFB2, PHACTR1, PHF1, PIAS3, PIP5K1B, PKP2, PLA2G7, PLCB1, PLK2, PMF1, PNOC, PNPLA2, PODN, PODXL2, PPP1R9B, PPT1, PRICKLE2, PRKCB, PRKCH, PTGFRN, PTK7, PTPN2, PTPN3, PVALB, PXDN, PYGL, RAB3C, RAB40B, RAB4A, RALBP1, RAMP3, RANBP9, RASGRP1, RASSF9, RCC2, RCOR1, RERG, RGS16, RGS7BP, RHOQ, RMND5B, RNF44, RORA, RPS6KA5, RRAD, RSPO1, RXFP1, SAMD8, SAMD9L, SCAND1, SCIN, SCUBE2, SDK1, SEC14L1, SEC23IP, SEMA3B, SEMA5B, SERTAD1, SH3RF3, SHANK2, SHANK3, SHD, SHE, SHOX2, SKIL, SLA, SLC16A9, SLC25A13, SLC26A11, SLC35G2, SLC39A4, SLC5A7, SLC6A11, SLITRK6, SLMAP, SMAD3, SMAD6, SMPD3, SNPH, SNRPN, SNX8, SORBS2, SOWAHA, SPARC, SPEG, SPTLC3, ST3GAL1, ST3GAL4, ST6GALNAC2, STEAP1, STEAP2, STYK1, SULT2B1, SUMF1, SUN1, SYNC, SYNDIG1, SYT7, SYTL3, TACC1, TACSTD2, TANC1, TBL1XR1, TC2N, TCEA3, TCF7L2, TGFBI, THNSL2, TIE1, TLL1, TMC7, TMEM177, TMEM72, TNFRSF8, TPM2, TRAK1, TRIB2, TRIM9, TRPC1, TRPM6, TSGA10, TTPAL, TTR, TYRO3, UBASH3B, UBE3C, UNC119, USP35, VAT1, VAV3, VDR, VIL1, VIPR1, VOPP1, WDR13, ZBTB7C, ZC2HC1C, ZCCHC14, ZNRF1, ZSWIM6

Column: pbio.3002642.s018.xlsx-MR2_Disease_Overlap_Gene_Lists-MDD
Genes (15): ADGRB2, CLIC6, COL4A3, DNAJB5, EGR4, FBLN7, FMNL1, INTS10, KCNE4, NPTX2, OSBPL3, PLEK2, SMURF1, SNX8, TTC9B

Column: pbio.3002642.s018.xlsx-MR2_Disease_Overlap_Gene_Lists-PTSD
Genes (53): AVPI1, BMAL1, C1QTNF1, C2CD2, CAMKK1, CCSAP, CDH18, CEMIP, CTPS2, DLX1, DSP, EGR3, EGR4, ELFN1, EPN3, FAM78A, FOSB, FOSL2, GADD45B, GJD2, GPR4, GPR6, GRIK1, HAUS7, HEYL, IGF2, JUNB, KCNE4, KCNIP1, KLF9, LHX6, MEDAG, NXPH2, OSBPL3, PCBD1, PDE1B, PNOC, PPP1R1A, SAMD9L, SLC13A4, SLC16A8, SLC25A13, SLMAP, SNX22, SPATA2L, SYNPO2, TCEA3, TGFBR3, TMC7, TPM2, WIPF3, XKR7, YAP1

Column: pbio.3002642.s018.xlsx-MR2_Disease_Overlap_Gene_Lists-SCZ
Genes (106): ADARB1, ADGRB2, ADGRG1, AGT, AQP1, AREL1, ARHGAP24, ARHGAP44, ARPC2, ARPP19, ASAP3, ATG16L1, ATRNL1, BASP1, BRINP1, BYSL, C2CD2, CAMK1, CAMKK2, CCND2, CD38, CD81, CEMIP, CHRDL1, CTPS2, CYTH2, DIRAS2, DNAJB5, ECI2, EFHD2, EGR3, EGR4, ENDOU, ESRRG, ETV5, EXTL1, FAM131B, FBXO21, FBXW7, FMNL1, GABRA4, GABRD, GDPD2, GDPD5, GPR6, GRIK1, HOMER1, IGF2, ING2, INPP5J, ITIH5, JOSD1, JUNB, KCNK1, LBP, LEF1, LGALS3, LPL, MAGED2, MAZ, MCHR1, NDRG2, NDRG4, NDST3, NPTX2, NXPH3, OSBPL3, OTUD4, P4HA1, PABPC1, PCSK2, PIK3CB, PIP5K1A, PNOC, PON1, PPP1R17, PRKCH, PRMT8, PTPRN, PVALB, RAB15, RAMP3, RASGRP1, RMND5B, RPS6KA3, RPS6KA5, SCAND1, SEC14L1, SLA, SLC6A11, SMPD3, SPATA2L, SPTBN2, SYNDIG1, TEAD1, TGFB2, TGFBR3, TRIB2, TTPAL, USP3, VEGFA, VIPR1, WDR13, YAP1, ZFHX4, ZMAT4
